Paper: PMC4501087
Source: Rummagene, which extracts columns of genes from supplementary tables. Genes are given as human symbols even where the study used another organism, and not in the table's order.

Column: 12967_2015_596_MOESM1_ESM.pdf-0-ABI1
Genes (45): AKT1, ALDH2, BCL10, BCL3, ACSL3, ATRX, BCL11B, ABL1, ATM, ARID1A, APC, BRAF, ARHGEF12, ARHGAP26, ALPK2, ABL2, BCLAF1, AKT2, AURKA, BMPR1A, BLM, ARID2, ARNT, RHOH, BCL6, ATP1A1, BIRC3, AMER1, BCR, ATF1, BCL2, ALK, BCL9, BAP1, BCL7A, BCL11A, AR, ATIC, AKAP9, ASXL1, BCOR, ASPSCR1, AFF4, ATP2B3, AXIN1

Column: 12967_2015_596_MOESM1_ESM.pdf-0-BRCA1
Genes (44): CD74, CDH11, CBFA2T3, BUB1B, CDKN2C, CCNB1IP1, CD1D, CARS1, CDK4, CBFB, CARD11, BTG1, RMI2, CCND3, NUTM1, CD274, CBL, PIERCE2, CCND2, BRD3, BRD4, CDK12, WDCP, CCNE1, BRIP1, CDKN2A, CDK6, CBLC, KNL1, CD79B, CDH1, CACNA1D, CASP8, CALR, CANT1, CDC73, CCDC6, RUNX1T1, CBLB, CD79A, CDKN2AIP, CCND1, BRCA2, CAMTA1

Column: 12967_2015_596_MOESM1_ESM.pdf-0-CDX2
Genes (45): CLTC, CHD8, CIC, DNMT3A, CLP1, CREBBP, EGFR, COL1A1, ELF3, CLTCL1, DNM2, CYLD, EIF4A2, CTNNB1, ECT2L, DDR2, DDX10, KLF6, CEBPA, DNER, DAXX, DDIT3, CREB3L2, EBF1, CEP76, ACKR3, DDB2, DDX5, CNOT3, CREB1, CIITA, DICER1, DUX4, COX6C, CRTC3, DDX6, CREB3L1, CCDC6, CHEK2, CHN1, CRLF2, DEK, CHCHD7, CSF3R, CHIC2

Column: 12967_2015_596_MOESM1_ESM.pdf-0-ELF4
Genes (46): ETV4, FIP1L1, EWSR1, EZH1, FGFR3, ELL, EPS15, FCRL4, FHIT, FGFR1, ELK4, ERCC2, EXT1, ERBB2, MECOM, EP300, FANCD2, ERCC5, FANCC, ETV6, NUTM2A, FANCA, EXT2, ACSL6, FH, ERCC4, FBXW7, EML4, EZR, FBXO11, FCGR2B, FANCE, TENT5C, FANCF, ETV1, ETV5, NUTM2B, ERG, CEP43, EZH2, FANCG, FEV, FGFR2, ERC1, ELN, ERCC3

Column: 12967_2015_596_MOESM1_ESM.pdf-0-FLCN
Genes (45): FLT3, HOXA11, FUS, GOLGA5, H4C5, GNAS, GNAQ, MNX1, FUBP1, H3-3A, HOXA13, GATA2, HOXC11, GNA11, HOXA9, H3-3B, FLI1, GMPS, HIP1, HMGA2, GATA1, GAS7, GATA3, HERPUD1, ARHGAP35, FSTL3, HOXD11, H3C2, FOXL2, FOXO1, FOXP1, HMGA1, HOXC13, GOPC, FNBP1, HEY1, GPC3, GPHN, H4C9, FOXA1, HNRNPA2B1, HLF, HOOK3, FOXO3, KDSR

Column: 12967_2015_596_MOESM1_ESM.pdf-0-HOXD13
Genes (46): KLF4, IL21R, KLK2, LASP1, LCP1, KDM6A, LHFPL6, IRF4, KDR, LIFR, HSP90AB1, ITK, HRAS, IL2, IRF6, KIT, IL7R, IKZF1, MAF, IDH1, HSP90AA1, SMAD4, IL6ST, JAK2, LYL1, JAK3, JUN, KIF5B, JAK1, KRAS, LRIG3, JAZF1, AFF3, LCK, KDM5C, KTN1, IGL, IGH, KIAA1549, LPP, IDH2, LMO2, LMO1, KCNJ5, KDM5A, IGK

Column: 12967_2015_596_MOESM1_ESM.pdf-0-MAFB
Genes (42): KMT2C, MUC1, MLLT10, MAML2, MLF1, CRTC1, MLLT3, MET, MECOM, MSI2, MYC, MTCP1, MPL, MITF, MSN, MLLT11, MDM4, AFDN, FOXO4, MLLT1, MBD1, MALT1, MN1, MRTFA, MAX, MSH6, MGA, MAP4K3, KMT2A, MSH2, MLH1, MAP2K2, MED12, MYB, AFF1, MEN1, MAP2K1, MUTYH, MAP2K4, MYCL, MDM2, MLLT6

Column: 12967_2015_596_MOESM1_ESM.pdf-0-MYCN
Genes (44): MYOCD, NFIB, PALB2, NCOA2, MYH11, NIN, PAX8, NDRG1, NF1, NUMA1, NT5C2, KAT6B, MYH9, NOTCH2, OLIG2, PCSK7, NUP214, NUP98, PCM1, NR4A3, OMD, NOTCH1, PCBP1, PAX3, PBX1, PAX5, NCOA4, NCOA1, P2RY8, PAX7, NF2, PBRM1, NRAS, NACA, NFE2L2, PAFAH1B2, NONO, NFKB2, NTRK1, NSD1, NPM1, MYD88, NTRK3, NCKIPSD

Column: 12967_2015_596_MOESM1_ESM.pdf-0-PDCD1LG2
Genes (44): PTPN11, RAD51B, PHF6, RABEP1, PIK3CA, PHOX2B, PMS2, RAF1, PTCH1, PMS1, PLA2G10, PLAG1, RAD21, PRDM1, POT1, RALGDS, PPP2R1A, PRRX1, PRF1, PSIP1, PDGFRA, PIM1, PTPRC, PDE4DIP, RAP1GDS1, SEPTIN5, PICALM, POU5F1, RB1, PER1, PDGFRB, PDGFB, PML, QKI, PPARG, RAC1, POU2AF1, RANBP17, PRDM16, PRCC, RARA, PIK3R1, PTEN, PRKAR1A

Column: 12967_2015_596_MOESM1_ESM.pdf-0-RBM15
Genes (45): SS18, SDHD, RHOA, RPL5, SLC34A2, SMARCA4, SEPTIN6, SBDS, SDHB, SH3GL1, SETD2, SRSF3, SMO, SPECC1, SH2B3, RHEB, ROS1, SETBP1, RNF43, RXRA, SLC45A3, RECQL4, SOCS1, SDHAF2, RPL22, SFPQ, SRGAP3, SOX2, SET, RPL10, SMARCB1, KAT6A, SNX29, SETDB1, RPN1, RNF213, RET, SMARCE1, SDC4, RUNX1, SOS1, REL, SDHC, SRSF2, SF3B1

Column: 12967_2015_596_MOESM1_ESM.pdf-0-SS18L1
Genes (44): TCF7L2, SUZ12, TERT, TET2, TLX1, TAP1, TFPT, THRAP3, TFE3, STAT5B, STX2, STAG2, TNFRSF17, TP53, TET1, TMPRSS2, TAL2, SSX1, STAT3, TP53BP1, TCF3, TNFRSF14, TCF12, SSX4, STIL, SUFU, TCEA1, TAF15, STK11, HNF1A, TBL1XR1, TAL1, TFG, TFRC, SSX2, SYK, FAS, TFEB, TLX3, TNFAIP3, TRIM24, TNF, TOP1, TCL1A

Column: 12967_2015_596_MOESM1_ESM.pdf-0-TPM3
Genes (42): TPX2, USP6, TSHR, CNBP, ZMYM2, WT1, ZNF384, TRIP11, TRAF7, TRA, UBR5, YWHAE, TPR, XPA, ZNF750, ZRANB3, VHL, NSD2, TSC2, WRN, ZNF331, NSD3, TPM4, XPO1, U2AF1, TTL, ZBTB16, TRIM27, TRB, TRRAP, TRIM33, TSC1, VTI1A, WIF1, PATZ1, XPC, ZNF521, ZRSR2, WWTR1, TRIM23, WAS, TRD

Column: 12967_2015_596_MOESM2_ESM.pdf-0-GeneID
Genes (35): TRIM33, ARNT, LCK, MLLT11, BCL9, SLC45A3, TENT5C, JUN, FH, MUC1, EPS15, ARID1A, PBX1, H3-3A, PRCC, PDE4DIP, JAK1, FUBP1, MDM4, CAMTA1, SDHC, ELK4, BCL10, CDC73, TPR, NOTCH2, ABL2, TPM3, FCRL4, NRAS, PRRX1, CDKN2C, MPL, NTRK1, FCGR2B

Column: 12967_2015_596_MOESM2_ESM.pdf-1-GeneID
Genes (24): MPL, CDKN2C, SDHB, LCK, TRIM33, STIL, MSH6, TNFRSF14, CAMTA1, SFPQ, RPL22, EML4, ARID1A, MUTYH, MSH2, RBM15, THRAP3, NOTCH2, NRAS, MYCL, PRDM16, TAL1, PAX7, FBXO11

Column: 12967_2015_596_MOESM2_ESM.pdf-2-GeneID
Genes (37): RPN1, AFF3, XPC, BCL11A, ERCC3, PPARG, FOXP1, MLH1, EML4, VHL, RAF1, XPO1, MITF, TFG, CBLB, MLF1, GATA2, SETD2, FOXL2, TTL, CNBP, CTNNB1, NCKIPSD, MECOM, BAP1, MYD88, REL, FBXO11, FHIT, WWTR1, PBRM1, FANCD2, MSH6, PAX8, GMPS, MSH2, SRGAP3

Column: 12967_2015_596_MOESM2_ESM.pdf-3-GeneID
Genes (31): MECOM, PDGFRB, CBLB, ROS1, AFF4, RPN1, APC, CNBP, EBF1, IL6ST, CCND3, DAXX, TLX3, ARHGAP26, GMPS, FOXL2, WWTR1, PIK3R1, NSD1, GATA2, ITK, NPM1, FHIT, ACSL6, CD74, TFG, IL7R, LIFR, RANBP17, MLF1, GOPC

Column: 12967_2015_596_MOESM2_ESM.pdf-4-GeneID
Genes (33): KIAA1549, HNRNPA2B1, HOXA13, TRIM27, TFEB, TRIM24, PIM1, AKAP9, PMS2, EZH2, EGFR, IRF4, H4C9, HOXA9, SRSF3, HIP1, ETV1, CDK6, ELN, BRAF, KMT2C, HMGA1, HSP90AB1, POU5F1, CARD11, CREB3L2, MET, JAZF1, HOXA11, IKZF1, DEK, FANCE, CEP43

Column: 12967_2015_596_MOESM2_ESM.pdf-5-GeneID
Genes (35): EZH2, SBDS, EXT1, JAK2, MET, ELN, FNBP1, GNAQ, KMT2C, NDRG1, MLLT3, VTI1A, BRAF, PRF1, MNX1, PSIP1, CD274, SMO, WRN, MYC, NCOA4, KAT6B, RALGDS, NOTCH1, TRIM24, TSC1, ABL1, BRD3, PCM1, NFIB, RECQL4, PDCD1LG2, TET1, SET, NUP214

Column: 12967_2015_596_MOESM2_ESM.pdf-6-GeneID
Genes (22): FGFR2, BMPR1A, LMO1, BIRC3, DDB2, MAML2, NUP98, NCOA4, FAS, PRF1, CARS1, NFKB2, PICALM, PTEN, SUFU, KAT6B, NUTM2A, TLX1, RET, TCF7L2, TET1, VTI1A

Column: 12967_2015_596_MOESM2_ESM.pdf-7-GeneID
Genes (29): FLI1, KMT2A, CCND1, FANCF, CBL, ARHGEF12, CARS1, SDHD, PCSK7, NUMA1, LMO2, DDX6, BIRC3, ATM, PAFAH1B2, MAML2, ZBTB16, DDX10, PICALM, DDB2, WT1, SDHAF2, NUP98, LMO1, CREB3L1, EXT2, POU2AF1, MEN1, CLP1

Column: 12967_2015_596_MOESM2_ESM.pdf-8-GeneID
Genes (21): MAML2, KRAS, DDIT3, MDM2, PICALM, BCL7A, HOXC13, HOXC11, CDK4, ERCC5, ALDH2, HMGA2, ATF1, HNF1A, WIF1, NACA, ZNF384, LRIG3, BTG1, ARID2, PTPN11

Column: 12967_2015_596_MOESM2_ESM.pdf-9-GeneID
Genes (20): IL21R, CRTC3, BLM, CIITA, NTRK3, FUS, RMI2, GPHN, TCF12, MYH11, ERCC4, SNX29, CREBBP, SOCS1, BUB1B, NUTM1, PALB2, IDH2, PML, KNL1

Column: 12967_2015_596_MOESM2_ESM.pdf-10-GeneID
Genes (37): PER1, CD79B, SPECC1, CDK12, ETV4, FLCN, USP6, HLF, PRKAR1A, CDH11, HERPUD1, LASP1, CANT1, TNFRSF17, MAF, CYLD, CBFB, MSI2, MLLT6, COL1A1, TSC2, RABEP1, CBFA2T3, BRIP1, YWHAE, MAP2K4, CLTC, DDX5, BRCA1, CDH1, GAS7, ERBB2, RARA, FANCA, TP53, NF1, ASPSCR1

Column: 12967_2015_596_MOESM2_ESM.pdf-11-GeneID
Genes (32): SMARCA4, SRSF2, ASXL1, LYL1, SUZ12, TFPT, ERCC2, CEBPA, CD79A, BRD4, RNF213, TOP1, MAFB, STK11, TPM4, CRTC1, SDC4, CBLC, AKT2, JAK3, SS18L1, GNAS, CCNE1, SEPTIN9, ELL, BCL3, ZNF331, PPP2R1A, DNM2, CIC, KLK2, TAF15

Column: 12967_2015_596_MOESM2_ESM.pdf-12-GeneID
Genes (17): AMER1, MSN, TFE3, CRLF2, SSX1, WAS, SDC4, KDM6A, TOP1, P2RY8, ZRSR2, SSX4, SSX2, KDM5C, BCOR, GATA1, MAFB
